Source: Rummagene, which extracts columns of genes from supplementary tables. Genes are given as human symbols even where the study used another organism, and not in the table's order.

Genes (12): MC4R MTCH2 FAIM2 FTO MAP2K5 SEC16B ETV5 ATXN2L LINGO2 NEGR1 ATP2A1 KCTD15
Column: v1.xml-Table_2-NearestGene

Paper: PMC4269485
